Paper: PMC7106704
Source: Rummagene, which extracts columns of genes from supplementary tables. Genes are given as human symbols even where the study used another organism, and not in the table's order.

Column: 13046_2020_1555_MOESM3_ESM.xlsx-Sheet1-Table_S3_Predicted_54_mRNAs_targeting_by_miR-614_8_mer_sites
Caption: results showed that 54 mRNAs had the potential to be regulated by miR-614(Additional file **3**)  Additional file 3: Table S3. Predicted 54 mRNAs targeting by miR-614(8 mer sites)
Genes (53): CEP164, TSHR, HTT, PRXL2C, EVC, TEX101, ABRACL, NLRP8, CNOT2, TCEANC2, MDM2, DNAJC10, PLCB1, CKAP2L, DDX11, FOXD1, PAOX, SHOX, STT3A, APOB, GYPA, KIF1B, GTPBP6, TAF1D, SPRY3, APH1B, H2BC26, PMVK, RPP14, ARL6, NOP9, EPB41L5, TMED3, ESF1, SOAT1, BARD1, RHOT1, MBOAT2, MUC21, MUC15, HECW1, REXO4, CPEB4, CLOCK, TSKU, NARS1, SACK1D, HOOK3, EXOSC7, PYGO1, PAPLN, MAFG, EPG5

Column: 13046_2020_1555_MOESM2_ESM.xlsx-Table_S2-Table_S2_The_all_685_differently_expressed_genes_in_H1299_cells_after_silencing_circFOXM1
Caption: Total RNAs were isolated from H1**2**  Additional file 2: Table S2. The all 685 differently expressed genes in H1299 cells after silencing circFOXM1
Genes (419): URGCP-MRPS24, PBX1, DRD4, TSPAN19, MYO7A, AURKC, IGFN1, CFAP298-TCP10L, PLXNB3, RCBTB2, POU4F2, MMP15, BTN1A1, STMN2, MRAS, C3orf80, C1S, CFAP184, HMOX1, PDGFB, WFDC3, PRRT2, PRDM8, CDHR5, ZNF628, PLAT, TSPO2, SLCO2A1, LST1, ATP6V0D2, CARD6, LDLR, KRT80, GPR20, KCNH1, PCDHGA1, KRTAP2-3, C7orf57, JUP, ASCL1, LRRN2, HELT, FNDC11, GPR55, PTGS2, RNF182, SLC3A1, TRPM8, CCNB1, VSTM1, C2orf92, RAB7B, SNAP25, SYNC, CCND2, PPP1R9A, OR2B6, DKK2, SNCAIP, ZNF546, CYP11A1, NAALADL2, C10orf90, PHF21B, GCNT4, EFCAB10, TUBA4A, ELOVL3, TNS3, MEIOSIN, GCLM, TRIM55, H3C10, LGR6, ST6GALNAC2, INAVA, SLC1A3, TJP3, TPBGL, RPS6KL1, GABRA1, PFDN2, ARHGAP33, CCDC85B, SRPX2, GREB1, FAM110A, ZNF766, ATP8B3, PCDHGA3, LIPT2, BTBD19, HJURP, CNR1, AQP1, TBCD, NXPH3, DHCR7, GBP2, RHOJ, PCDHGA2, CACNA1G, ATOH8, NINJ2, HFM1, TMEM236, SLC1A4, HSPA6, GRM2, ASPG, ENTPD8, INSIG1, LIMA1, ZNF541, UPK1A, FERMT3, SH3TC2, WFIKKN1, PCDHGA8, TPH1, MUC5B, VN1R1, CPT1C, IL17RE, NKD1, SACK1D, TSLP, MESP1, STAT4, NICN1, CRH, IL1RAPL1, PLA2R1, LRRTM2, FOSB, SP8, RAB42, TMSB15C, GREM2, H3C14, ECM2, SRGAP3, TM6SF1, BLID, ANKRD37, CYP46A1, TMEM63C, SCNN1A, EGLN3, ACRBP, HMCN1, AOC3, COPZ2, TSBP1, XIRP2, ARRB1, CCDC170, KDM4E, IL4I1, BICDL2, FRZB, CFAP90, LY6G6C, WDR72, PYGM, SLC6A13, SELENOP, DEPTOR, NXPH1, OLFML2A, SHE, IZUMO4, SAT1, WFDC13, RTN4RL2, PRELP, QRFPR, CRYAB, HOGA1, H2AC13, ACOT1, TGM2, CRB1, TXNRD1, NRP1, IDI1, ALDOC, MUC3A, LTBR, FRMD5, TUBA1A, TMEM232, KRT10, KISS1R, SCARA3, PIH1D2, TNS1, HSP90B1, ABCG2, SPMIP1, RP1, RASD1, SYT15, IL1A, MDFIC, LIAT1, DKK1, DEPP1, PDE4B, ITGAX, LOC102723996, TLR1, RGS16, DLL4, NPPC, SLC2A6, CDKN2B, CORIN, COL19A1, ACAP1, PSAPL1, TBC1D3, CPA4, GJB2, NPR3, RXFP4, NKX2-8, DUSP2, SCD, ITGB6, GCH1, ACOX2, KRTAP2-4, ASNS, FDPS, GRIA1, MYH15, QRFP, CXCR4, GCNA, HSPA5, CCDC81, ANK1, STING1, AOC2, LAPTM5, STXBP6, STIMATE-MUSTN1, TM4SF18, C19orf38, LOC122455342, VWA1, VASH2, DMBT1, PIMREG, KRTAP2-2, NRARP, DRAXIN, PPL, GAL3ST1, DACT1, CASS4, RTL8C, PCYT2, CITED1, ACAT2, FBXO16, UNC5CL, TINCR, OLFML2B, TNS2, PTGIR, ARHGDIB, NDUFC2-KCTD14, PMF1-BGLAP, H2BC4, COMMD3-BMI1, CD82, NGFR, SLC37A1, SLC35F6, TMEM33, KCNS2, GUCA1B, HRCT1, HOXD11, TBX3, LAMA4, UPP1, TMEM164, TMEM255A, LINGO1, COL17A1, STS, FAM219A, GAL, PRPH, ATXN3L, PCED1B, MMAB, ICOSLG, SPACA6, MB, CLDN16, MGAM2, DCAF4L1, SAMD15, KLRG2, UNC13A, ARC, ERRFI1, RAB8B, GPRASP2, LGR5, CELF4, TNFRSF10D, ZNF10, LTK, RNF112, MYBPH, JADE2, LSS, EPCAM, RAB26, C19orf81, KIF20A, H2BC7, FRMD3, HSPA1B, DAG1, TCP11, THBD, ZBTB38, LGALS3BP, MILR1, KRTAP2-1, SPAG17, H2AC17, STK32A, TSTD3P, ADAMTS2, SDC1, PLEKHA6, RGPD1, ZBTB9, VEGFD, MT1X, ADGRG1, ST8SIA5, HSPA1A, PPP1R16B, PER2, PLAU, ZNF324, CCNP, HAPLN2, VGLL2, FOXL1, PAQR8, NPC1L1, AMPH, HERPUD1, ANKFN1, MVD, COL9A3, BMF, LRAT, KDM8, SNAI1, HMGCS1, CXCL2, ACVRL1, CDKN2C, PPP1R15A, HLF, H2AC11, DHDH, DOCK2, DMGDH, H3C15, GJB4, DDIT3, IQSEC3, MVK, FASN, EIF4EBP3, TF, SYNPO2, ZMYND10, FOS, CRYBG2, TNFSF13, HEY2, DHCR24, ZNF324B, NTRK1, ITGA10, TSEN15, PHYHIP, MYCL, PAPPA2, FDFT1, LOXL4, SYTL5, CD200R1, CTNNA2, GASK1B, CSF1, NKD2, COL6A3, RPRM, UBAP1L, ZNF215, TMOD1, ESPNL, SPX, MPP4, PCDHGA7, SPMIP6

Column: 13046_2020_1555_MOESM2_ESM.xlsx-Table_S2-Unnamed_1
Caption: Total RNAs were isolated from H1**2**  Additional file 2: Table S2. The all 685 differently expressed genes in H1299 cells after silencing circFOXM1
Genes (419): ZNF628, RXFP4, NXPH1, MUC5B, HSPA1B, PPP1R16B, NKX2-8, ACAP1, PMF1-BGLAP, FOS, QRFPR, SDC1, VSTM1, CYP46A1, H3C15, COL19A1, GRM2, PCYT2, KRTAP2-4, KRTAP2-2, FNDC11, H3C2, TSTD3P, GCLM, DUSP2, SLC37A1, VEGFD, DRD4, SNCAIP, CCNB1, CPT1C, PPP1R9A, NINJ2, C2orf92, PYGM, RHOJ, TBC1D3, HSPA5, FAM110A, SPACA6, DEPTOR, SLC6A13, CRYBG2, COL9A3, DHCR7, CSF1, HSPA1A, TNS3, SPMIP6, GPR55, HMCN1, TGM2, NPPC, LOXL4, PDE4B, ABCG2, BMF, HAPLN2, CASS4, RAB7B, FAM219A, DMBT1, ARC, GRIA1, NPC1L1, LIPT2, TUBA4A, PBX1, TBCD, TMEM236, CCND2, TBX3, CFAP184, VASH2, HSPA6, MYH15, CCDC85B, CRB1, UBAP1L, HERPUD1, OR2B6, GCH1, KRTAP2-3, TJP3, CNR1, SYNPO2, PFDN2, FRZB, LGR6, ZNF546, TPH1, GABRA1, SELENOP, TMEM232, STING1, NICN1, ADGRG1, AQP1, TSPAN19, INSIG1, ACVRL1, SH3TC2, PRDM8, ITGA10, SLCO2A1, TM4SF18, TMEM164, BTBD19, PIMREG, PCDHGA8, HEY2, PPL, HMGCS1, RGPD1, CD200R1, NGFR, DEPP1, SPMIP1, MYBPH, TRIM55, KISS1R, PCDHGA3, SPAG17, DKK1, LGR5, TNFRSF10D, WFIKKN1, EIF4EBP3, C10orf90, TPBGL, STIMATE-MUSTN1, LTBR, ZNF541, SLC35F6, LRRTM2, EFCAB10, STXBP6, CXCL2, ATP8B3, IGFN1, NKD1, PCDHGA2, ITGB6, CELF4, GAL, ESPNL, PTGS2, LY6G6C, GUCA1B, LDLR, ZNF766, ALDOC, MB, SP8, EGLN3, VN1R1, DHCR24, C19orf81, MILR1, ZNF324, ARHGDIB, CCNP, LSS, CCDC81, STK32A, SCNN1A, H3C14, DKK2, PLXNB3, ZBTB38, H3C10, FBXO16, PCED1B, HJURP, DACT1, PHF21B, PAPPA2, UPP1, ARRB1, KDM4E, THBD, GCNT4, CRYAB, KRTAP2-1, MRAS, CD82, PLAU, SLC2A6, ITGAX, CORIN, RNF182, ARHGAP33, HRCT1, CARD6, PLEKHA6, DAG1, ANKRD37, NOX5, ZMYND10, URGCP-MRPS24, TM6SF1, TSBP1, IL1A, SCD, STAT4, KCNS2, PIH1D2, PDGFB, SLC1A4, TNS1, TMC6, PPP1R15A, HMOX1, SLC1A3, TNS2, RTL8C, MYCL, CPA4, STMN2, MYO7A, FRMD5, SYNC, ECM2, WFDC3, CTNNA2, ENTPD8, DMGDH, LRAT, CDKN2B, GCNA, QRFP, DLL4, RP1, ANKFN1, NXPH3, GBP2, C3orf80, FASN, WDR72, SLC3A1, CCDC170, XIRP2, MVD, SAT1, ACAT2, TSPO2, TSEN15, AOC2, CFAP90, MT1X, PCDHGA7, MGAM2, COMMD3-BMI1, CACNA1G, LRRN2, ATOH8, PAQR8, COL6A3, GASK1B, HFM1, GPR75-ASB3, RPS6KL1, SACK1D, ADAMTS2, IZUMO4, PLAT, SRGAP3, FDPS, WFDC13, DCAF4L1, H2AC17, MMAB, FERMT3, TMEM63C, PCDHGA1, RASD1, KCNH1, SRPX2, NAALADL2, ZNF324B, GJB4, TLR1, IL1RAPL1, C7orf57, SYT15, TRPM8, UNC5CL, PTGIR, DHDH, CCDC39, HOXD11, IQSEC3, DDIT3, PRELP, LIAT1, ATP6V0D2, KIF20A, NRP1, ACRBP, NRARP, CDHR5, RAB8B, ANK1, INAVA, RPRM, POU4F2, ACOX2, LAMA4, FDFT1, PHYHIP, ASCL1, JUP, LIMA1, BTN1A1, UPK1A, NTRK1, AURKC, TSLP, CXCR4, VWA1, CLDN16, TCP11, COL17A1, H2AC11, GREM2, ZBTB9, PRRT2, ELOVL3, RCBTB2, TXNRD1, SYTL5, ICOSLG, ST8SIA5, DOCK2, HELT, LST1, TMEM255A, TNFSF13, SPX, CDKN2C, AMPH, MUC3A, FOSB, IL17RE, ZNF10, ASPG, IDI1, BLID, HOGA1, SCARA3, MPP4, VGLL2, RTN4RL2, TMOD1, ST6GALNAC2, LINGO1, EPCAM, TF, NDUFC2-KCTD14, TUBA1A, HLF, DRAXIN, OLFML2B, KDM8, HSP90B1, SHE, OLFML2A, ATXN3L, KRT80, TMEM33, HYDIN, GAL3ST1, RAB26, FRMD3, H2AC13, STS, CRH, PSAPL1, KLRG2, KRT10, UNC13A, GPR20, MVK, SNAP25, TINCR, ZNF215, LTK, MEIOSIN, GJB2, MESP1, ACOT1, AOC3, BICDL2, FOXL1, RAB42, PLA2R1, IL4I1, GPRASP2, NPR3, RGS16, LGALS3BP, PER2, SNAI1, C1S, MDFIC, COPZ2, CYP11A1, RNF112, ASNS, MMP15, CITED1, C19orf38, GREB1, PRPH, ERRFI1, SAMD15, NKD2, LAPTM5, JADE2
